Paper: PMC5322789
Source: Rummagene, which extracts columns of genes from supplementary tables. Genes are given as human symbols even where the study used another organism, and not in the table's order.

Column: 13045_2017_416_MOESM3_ESM.xlsx-Addtl_Table_3A-Unnamed_0
Genes (28): ARID1A, ARID1B, ASXL1, BCORL1, DNMT3A, EPHB1, FANCI, FLT3, IDH2, KCNH6, KDM6A, KDM7A, KMT2C, MYO18B, NRAS, NSD1, PCDH11Y, PML, PTPN11, RAD21, RUNX1, RYR3, SETBP1, SETD1A, TNRC6C, TRPC4, WT1, ZRSR2

Column: 13045_2017_416_MOESM3_ESM.xlsx-Addtl_Table_3B-Unnamed_0
Genes (30): AHNAK, ARID1A, B3GAT3, BCOR, BOC, DHX15, DHX30, DNMT3A, FLNC, FLT3, GATA2, IDH1, KDM6A, KIT, KMT2C, KRAS, LRP2, NEXMIF, NPM1, NRAS, NSD1, POTEE, PTPN11, RUNX1, SF3B1, SMC1A, SRCAP, TET1, WT1, XIRP1
